Paper: PMC12501932 (part 2 of 5)
Source: Rummagene, which extracts columns of genes from supplementary tables. Genes are given as human symbols even where the study used another organism, and not in the table's order.

Column: pr5c00400_si_003.xlsx-LiP_A549-Unnamed_52
Genes (23): GSTP1, NME2, PSMB1, PSMD14, MVP, ALDOA, EEF1A1, XRCC5, HSP90AB1, PSMB7, XRCC6, GDI2, PSMC3, VCP, EEF2, PSMD2, GPI, DDX3X, CSTB, PPIA, HSPA8, PKM, HSP90AA1

Column: pr5c00400_si_003.xlsx-LiP_A549-Unnamed_53
Genes (18): RPS24, RPS8, RPS5, XRCC5, RPS28, PRKDC, RPS4X, RPS19, RPS3A, NOP56, RPS27A, RPS14, RPS15A, RPS12, RPS7, RPS23, RPS6, RPS17

Column: pr5c00400_si_003.xlsx-LiP_A549-Unnamed_54
Genes (29): NUCLEOLIN, PRPF19, API5, SF3B1, SF3A1, SNRNP200, SF3B3, SNRPA, SF3B4, CTNNBL1, DDX46, HSPA8, HNRNPA1, SF3A3, HTATSF1, SNRPA1, SNRPC, SF3A2, SF3B6, DDX39B, HNRNPR, CIRBP, HNRNPM, SF3B2, RBM3, PHF5A, HNRNPA2B1, HNRNPC, TRA2B

Column: pr5c00400_si_003.xlsx-LiP_A549-Unnamed_55
Genes (50): RPS28, RPL27A, RPS23, RPL4, RPS10, RPL11, RPS3A, RPL10A, UBA52, RPS4X, RPL19, RPLP1, RPL3, RPS27A, RPL8, RPS6, RPS24, RPS2, MRPL12, RPS12, RPL13, RPS19, RPL38, RPL27, RPL5, RPS15A, RPL30, RPSA, RPL21, MRPS17, RPS15, RPLP2, RPS5, RPS26, RPL7, RPS3, RPS8, MRPS11, RPS4Y1, RPL18, RPL9, RPS17, RPL10L, MRPS5, RPS14, RPLP0, RPS7, RPL14, RPS21, RPL10

Column: pr5c00400_si_003.xlsx-LiP_A549-Unnamed_56
Genes (32): CAPRIN1, RPL27, UBA52, RPS23, ALDH1A1, RPS21, GDI2, RPS26, EEF1A2, ACTG1, USP14, VDAC1, HNRNPUL1, DPYSL3, RPS3A, MAP1B, HNRNPM, RPS7, EIF6, EEF2, CORO1C, SLC3A2, RPS28, RPS17, RPS27A, HNRNPF, EIF3I, RPL19, NQO1, RPL13, FMR1, RPS15A

Column: pr5c00400_si_003.xlsx-LiP_A549-Unnamed_57
Genes (52): RPS7, RPS28, RPL10, RPS3, RPS15A, RPL3, MRPL12, RPS23, RPL21, RPS14, RPSA, RPL10A, RPL38, RPL5, RPS19, RPS12, RPS8, RPS21, RPS6, RPL8, RPS24, MRPS5, MRPS11, RPS10, RPL9, RPS3A, RPL14, RPS4Y1, RPL27A, RPL10L, RPL30, RPS5, RPL13, RPL11, EEF1A1, RPS2, RPS15, MRPS17, RPLP0, EEF1A2, AIMP2, RPL27, RPL19, RPL7, RPL4, RPS26, RPL18, RPS17, RPS27A, RPLP2, RPLP1, RPS4X

Column: pr5c00400_si_003.xlsx-LiP_A549-Unnamed_58
Genes (8): EEF1G, EIF5A2, EEF1D, EEF1A1, EEF1A2, EIF5AL1, EEF2, EIF5A

Column: pr5c00400_si_003.xlsx-LiP_A549-Unnamed_59; pr5c00400_si_003.xlsx-comb_A549-Unnamed_55
Genes (9): EEF2, EIF5A, EEF1G, EEF1D, EIF5A2, RPLP1, EEF1A2, EIF5AL1, EEF1A1

Column: pr5c00400_si_003.xlsx-LiP_A549-Unnamed_60
Genes (10): PHF5A, SF3A2, SF3B2, SF3A1, SF3B6, SF3B1, SF3B3, SF3B4, SF3A3, HTATSF1

Column: pr5c00400_si_003.xlsx-LiP_A549-Unnamed_61
Genes (36): HSPA9, CALR, UQCRC1, PCBP2, RPL5, UBC, XRCC5, RBX1, RTN4, TPI1, PA2G4, SQSTM1, UCHL1, TUBB, HSPA5, UBA52, HSPA1B, YWHAZ, LRPPRC, FAF2, VCP, HSPA8, HSPA1A, HSP90AA1, TRIM28, HSPD1, GPI, YWHAE, SUMO2, TCP1, ACTG1, RPS27A, CCT2, RPL11, UBB, HSP90AB1

Column: pr5c00400_si_003.xlsx-LiP_A549-Unnamed_62
Genes (25): CANX, LMAN1, HSPD1, CCT5, HSPB1, HSP90AA1, CCT6A, PPIA, CCT7, TUBB4B, HSPA5, HSPA1B, CCT3, HSP90B1, CCT4, HSP90AB1, CALR, HSPA9, CCT2, HSPA8, TCP1, PPIB, NPM1, CCAR2, HSPA1A

Column: pr5c00400_si_003.xlsx-LiP_A549-Unnamed_63
Genes (25): PPIA, UBC, RPS27A, MYO19, HSPA1B, UBB, VAPA, CORO1C, UBA52, HSPA1A, GAPDH, ANXA2, MSN, TUBA1C, EZR, DYNC1I2, PKM, YWHAZ, GDI2, TKT, RHOA, ANXA1, STOM, GSTP1, CD59

Column: pr5c00400_si_003.xlsx-abund_A549-Unnamed_1; pr5c00400_si_003.xlsx-comb_A549-Unnamed_1
Genes (34): NDUFA5, NDUFS2, NDUFB10, NDUFS5, NDUFB9, NDUFA2, NDUFB6, NDUFA7, NDUFA9, NDUFA13, NDUFAB1, NDUFS3, NDUFB4, NDUFS1, SURF1, NDUFS6, NDUFA6, NDUFS4, NDUFB3, NDUFV1, NDUFV2, NDUFB5, NDUFS8, UQCRC2, NDUFB1, NDUFA8, NDUFB8, NDUFA10, MDH2, OXA1L, NDUFA12, UQCRC1, NDUFS7, UQCRB

Column: pr5c00400_si_003.xlsx-abund_A549-Unnamed_2
Genes (12): UQCRC2, COX4I1, UQCRQ, COX6C, CYC1, NDUFS1, SLC25A13, UQCRB, COX5B, UQCRC1, NDUFS4, MT-CO2

Column: pr5c00400_si_003.xlsx-abund_A549-Unnamed_3
Genes (26): EIF3B, PUM2, EIF4G1, TRIM25, STAU2, PABPC3, STAU1, NUFIP2, ATXN2L, UBAP2L, PABPC4, IGF2BP3, LARP1, YTHDF2, IGF2BP2, DDX6, GIGYF2, EIF2S1, FXR2, PABPC1, DHX36, IGF2BP1, FXR1, CAPRIN1, G3BP1, MOV10

Column: pr5c00400_si_003.xlsx-abund_A549-Unnamed_4
Genes (40): RPL18A, RPL17, RPL10A, RPL22, RPL23, RPS8, RPL3, RPS14, RPSA, RPL7, RPS13, RPL30, RPL7A, RPL27, RPS12, RPS2, RPL22L1, ZC3H15, RPL24, RPS19, DRG1, RPL36, RPS28, RPS24, RPS9, RPS20, RPL4, RPL21, RPLP2, RPL18, RPS7, RPS18, RPL12, RPL37A, RPS3, RPS3A, RPL27A, RPS15, RPS16, FAU

Column: pr5c00400_si_003.xlsx-abund_A549-Unnamed_5
Genes (19): RPL3, RPL4, RPL21, RPL18, RPL27A, RPLP2, RPL23, RPL24, RPL17, RPL36, RPL7, RPL18A, RPL30, RPL27, RPL10A, RPL7A, RPL37A, RPL12, RPL22

Column: pr5c00400_si_003.xlsx-abund_A549-Unnamed_6
Genes (36): RPS19, RPS18, RPL17, RPL7A, RPL3, FAU, RPL24, RPL36, RPL23, RPL37A, RPL18, RPL27A, RPS13, RPL18A, RPS24, RPS9, RPS12, RPL21, RPL22, RPS8, RPL4, RPS15, RPS3, RPL7, RPS3A, RPL27, RPS14, RPS20, RPS7, RPL12, RPSA, RPS2, ZNF598, RPL10A, RPL30, RPS16

Column: pr5c00400_si_003.xlsx-abund_A549-Unnamed_7
Genes (20): RPS3A, EIF2A, RPS3, RPS9, RPS24, RPS2, RPS15, RPS13, RPS18, RPSA, RPS28, RPS14, FAU, RPS19, RPS12, RPS16, RPS7, DHX29, RPS8, RPS20

Column: pr5c00400_si_003.xlsx-abund_A549-Unnamed_8
Genes (12): EIF3E, EIF3CL, EIF3M, EIF3B, EIF3L, DHX29, EIF3C, EIF3A, EIF3K, EIF3D, EIF3F, EIF3H

Column: pr5c00400_si_003.xlsx-abund_A549-Unnamed_9
Genes (12): EIF3CL, EIF3M, EIF3C, EIF3D, EIF2S1, EIF3H, EIF3A, EIF3B, EIF3K, EIF3F, EIF3L, EIF3E

Column: pr5c00400_si_003.xlsx-abund_A549-Unnamed_10
Genes (11): EIF3K, EIF3CL, EIF3M, EIF3C, EIF3D, EIF3H, EIF3L, EIF3E, EIF3B, EIF3A, EIF3F

Column: pr5c00400_si_003.xlsx-abund_A549-Unnamed_11
Genes (12): EIF3H, EIF3A, EIF3E, EIF3CL, EIF3C, EIF3D, EIF3K, EIF3L, EIF3M, EIF3B, EIF2S2, EIF3F

Column: pr5c00400_si_003.xlsx-abund_A549-Unnamed_12
Genes (179): SRPRB, RPL12, RPL27, SLC25A24, SLC25A5, RPS8, SLC25A6, SCAMP1, ATP6V1F, GPAA1, NUFIP2, CKAP4, GCNT3, DCAKD, RANBP2, CLPTM1L, ALDOA, EIF3A, GOLGB1, RPS24, CKAP5, ESYT1, MGST3, FAM120A, RPL10A, EIF4G1, PGRMC1, NUP153, SLC25A4, CMAS, ABHD12, ADAM10, ERGIC2, TOMM22, LPCAT4, ATP6AP2, DCTN2, OCIAD1, RPL4, ATXN2L, VDAC3, VDAC2, AGPS, FADS2, ATP2A2, PA2G4, RPS15, ESYT2, EIF3D, CAPRIN1, RRBP1, COX4I1, RPL7, NBAS, TXLNA, ABCF2, FXR1, RPL18, GIGYF2, VAMP8, RPS9, NCLN, EIF3K, PRKRA, RPL30, HMOX2, TAPBP, RPN1, RAB6A, RPS20, CNOT1, LAMP1, RPLP2, IGF2R, CNTNAP1, LDLR, NUP133, PARP1, CANX, PBXIP1, EIF3H, PABPC1, GALNT1, POR, SDCBP, PRAF2, LARP1, NPC1, TM9SF1, GALNT2, SPINT2, TM9SF4, OAS3, FXR2, MTHFD1L, EIF3F, EIF2S1, HSPA14, TM9SF3, RPL7A, LSG1, RPS13, SCARB2, RPS18, SAMM50, HLA-C, RPL18A, NAA15, ZFPL1, UFL1, DNAJC13, NNT, RPL23, STAU1, PDLIM5, ERGIC3, SND1, FARSA, SLC12A2, RPS14, DHCR24, RPL27A, IMMT, MTCH2, GLG1, ACTR2, RPS7, MPDU1, MOGS, RPS3, HACL2, RPS12, PRPF6, DRG1, CYB5A, FARSB, EIF3L, SCAMP2, LGALS3BP, RPS19, OSBPL8, PNN, STAU2, TOMM40, FNDC3B, MTHFD1, ATP6AP1, MYH9, ARPC3, VDAC1, RPL36, RPSA, RPS16, ERGIC1, NCOR2, FADS1, CYC1, SLC35F6, CPOX, MDH2, ACSL3, MT-CO2, RPS2, RPL24, PI4K2A, GDE1, DNAJC19, CC2D1A, GALNT7, NOMO1, GOLIM4, M6PR, RPL21, SLC25A3, TOR1AIP2, DDX6, LRRC59, EIF3E, SLC25A12

Column: pr5c00400_si_003.xlsx-abund_A549-Unnamed_13; pr5c00400_si_003.xlsx-comb_A549-Unnamed_25
Genes (29): NDUFS8, NDUFS1, NDUFB6, NDUFS6, NDUFAB1, NDUFA8, NDUFS2, NDUFA10, NDUFV1, NDUFA9, NDUFB3, NDUFB8, NDUFA12, NDUFV2, NDUFS7, NDUFB9, NDUFA2, STOML2, NDUFB1, NDUFS4, NDUFA5, NDUFA6, NDUFB4, NDUFS3, NDUFS5, NDUFB5, NDUFB10, NDUFA7, NDUFA13

Column: pr5c00400_si_003.xlsx-abund_A549-Unnamed_14
Genes (86): MRPL47, MCU, NDUFA10, TIMM22, NDUFS6, SLC25A4, SLC25A1, ATAD3B, SLC25A11, MRPL2, NDUFB8, MRPS21, IMMT, NNT, MRPL49, UQCRC1, SLC25A20, NDUFB1, NDUFB3, SLC25A22, EXOG, AFG3L2, DNAJC19, TIMM17B, MRPL27, NDUFV1, MRPL17, TIMMDC1, NDUFB9, SLC25A13, SLC25A6, NDUFA13, NDUFAF1, UQCRFS1, NDUFB10, MRPL16, COX7A2L, COX4I1, NDUFV2, NDUFA5, ATAD3A, NDUFA2, NDUFA6, SLC25A10, NDUFS3, CHCHD3, MRPL18, SFXN1, ACAD9, STOML2, UQCRB, MT-CO2, PGAM5, TIMM9, NDUFB5, SLC25A24, NDUFB6, ECSIT, UQCRQ, NDUFA7, MRPL20, NDUFS4, MRPL46, TOMM40, NDUFS5, RPS3, SLC25A5, MTG1, TIMM10, TMEM11, COX5B, FDXR, SLC25A12, MRPL41, UQCRC2, OXA1L, NDUFAB1, NDUFB4, CYC1, COX6C, NDUFA12, SLC25A3, SCO1, NDUFA8, AGK, TIMM23

Column: pr5c00400_si_003.xlsx-abund_A549-Unnamed_15
Genes (17): VDAC1, NDUFA2, NDUFA13, VDAC2, NDUFB6, NDUFAB1, NDUFA6, SLC25A4, ACAD9, HKDC1, NDUFA9, AGK, SFXN3, CCDC90B, OXA1L, BNIP1, NDUFS3

Column: pr5c00400_si_003.xlsx-abund_A549-Unnamed_16; pr5c00400_si_003.xlsx-comb_A549-Unnamed_29
Genes (29): NDUFA12, NDUFB9, NDUFB5, NDUFA8, NDUFS8, NDUFA10, NDUFA13, NDUFB1, NDUFV2, NDUFA5, NDUFS6, NDUFAF1, NDUFB6, NDUFB10, NDUFA6, NDUFB8, NDUFS5, NDUFAB1, NDUFS3, NDUFB3, NDUFS1, NDUFA9, NDUFA2, NDUFB4, NDUFS2, NDUFS4, NDUFS7, NDUFV1, NDUFA7

Column: pr5c00400_si_003.xlsx-abund_A549-Unnamed_17; pr5c00400_si_003.xlsx-comb_A549-Unnamed_30
Genes (29): NDUFS5, NDUFB1, NDUFA2, NDUFA5, NDUFS7, NDUFAF1, NDUFB10, TIMM21, NDUFS1, NDUFS3, NDUFS8, NDUFAB1, NDUFA13, NDUFS2, NDUFA6, OXA1L, ACAD9, NDUFB3, NDUFB5, ECSIT, NDUFB8, NDUFA9, NDUFB9, NDUFA12, NDUFS4, NDUFB6, NDUFA8, NDUFB4, NDUFA10

Column: pr5c00400_si_003.xlsx-abund_A549-Unnamed_18
Genes (130): AFG3L2, AUH, ETFB, NDUFB6, AGPAT5, NLRX1, ATAD3B, HAGH, MDH2, MRPL20, PDHA1, SLC25A1, NDUFB4, VDAC3, TOMM5, NDUFB5, FADS1, NDUFV2, NDUFS1, DLAT, COX6C, NDUFA7, NDUFB8, MRPL41, LIG3, TRUB2, UQCRQ, SLC35F6, NDUFB1, ECSIT, UQCRC1, SLC25A10, COX5B, NDUFA10, MRPL49, CHCHD2, MYO19, HKDC1, FDXR, PGAM5, SCO1, MTG1, CYC1, PDHX, TOMM40, SLC25A3, DNAJA3, CPOX, ATAD3A, TMEM11, MRPL47, MTCH2, CCDC90B, MCU, MTHFD1, AGPS, APEX1, GPAA1, NDUFAF1, NDUFS8, NDUFA8, COX4I1, SLC25A4, NDUFS5, NDUFB9, VDAC1, MRPL17, MRPL27, IMMT, CHCHD3, ACOT9, RAB29, MRPL46, NDUFA12, DNAJC19, AGK, CHCHD4, MTX2, MRPL18, SFXN3, NDUFV1, NNT, PALLD, DNAJC11, SLC25A20, TOMM20, TOMM22, MRPL16, TIMM23, DECR1, OXA1L, SLC25A6, NDUFA9, STOML2, SAMM50, COX7A2L, NDUFAB1, NDUFS2, ACAD9, PECR, PI4K2A, SQSTM1, SLC25A24, SLC25A11, NDUFS3, TRIM27, RMND1, MRPL2, NSUN2, SFXN1, SLC25A12, TIMM9, NDUFS4, UQCRC2, SURF1, UQCRFS1, MTHFD1L, NDUFA13, VDAC2, ABCB6, RMDN3, TIMM10, TIMMDC1, NMT1, MT-CO2, EXOG, PARP1, SLC25A13, SLC25A5, DHX36

Column: pr5c00400_si_003.xlsx-abund_A549-Unnamed_19
Genes (5): TOMM40, VDAC3, VDAC2, ADAM10, VDAC1

Column: pr5c00400_si_003.xlsx-abund_A549-Unnamed_20
Genes (19): COX5B, SURF1, MT-CO2, CYC1, NNT, SLC25A5, ATP6AP1, COX7A2L, ATP6AP2, SLC25A13, UQCRC1, SLC25A3, SLC25A22, COX4I1, ATP6V1F, SLC25A12, UQCRFS1, CYB5A, SLC25A4

Column: pr5c00400_si_003.xlsx-abund_A549-Unnamed_21
Genes (51): RPS20, FAU, MRPL41, RPL27, RPS7, RPS24, MRPL17, RPL7, RPL27A, RPS13, RPL18, MRPL18, RPL37A, RPL7A, RPLP2, RPL10A, RPS14, RPL30, RPL3, RPL22, RPL4, RPL22L1, MRPL16, RPL23, RPS18, RPS9, RSL24D1, NDUFA7, RPL36, RPS16, MRPL49, MRPL2, MRPL47, RPL17, RPS3A, RPS2, RPS3, RPS19, RPS28, MRPL20, MRPL46, RPL21, MRPL27, RPS12, MRPS21, RPL12, RPL18A, RPS15, RPL24, RPSA, RPS8

Column: pr5c00400_si_003.xlsx-abund_A549-Unnamed_22
Genes (48): RPS24, FAU, RPL7A, EIF4G1, RPL18, RPL36, RPS15, RPS8, RPL22, RMND1, RPL27, RPL18A, RPS19, RPS14, RSL24D1, RPLP2, RPL37A, RPS9, RPL10A, RPL4, RPS3A, RPL7, RPS3, RPS2, RPS20, RPL12, MRPL18, RPL17, RPS13, RPL24, RPL3, RRBP1, RPS7, FARSB, RPS12, PABPC4, RPS16, RPS28, RPL23, MRPL41, RPL27A, RPSA, MRPS21, MRPL27, RPS18, RPL21, RPL30, IGF2BP3

Column: pr5c00400_si_003.xlsx-abund_A549-Unnamed_23
Genes (19): EIF5B, EIF3M, EIF3H, EIF4G3, EIF3K, EIF4G1, EIF2S1, DHX29, EIF3C, EIF2S3, EIF3CL, EIF3F, EIF3B, EIF3A, EIF2S2, EIF2A, EIF3E, EIF3L, EIF3D

Column: pr5c00400_si_003.xlsx-abund_A549-Unnamed_24
Genes (9): EIF3M, RPS24, LARP1, EIF3CL, EIF3B, EIF4G1, EIF3C, EIF3F, EIF2S2

Column: pr5c00400_si_003.xlsx-abund_A549-Unnamed_25
Genes (21): EIF3B, EIF3H, EIF3M, RPS3A, EIF2S3, EIF2S1, EIF3CL, EIF3C, EIF4G3, LARP1, EIF3K, RPS3, EIF3L, EIF3A, EIF5B, EIF3E, EIF2A, EIF3D, EIF3F, EIF2S2, EIF4G1

Column: pr5c00400_si_003.xlsx-comb_A549-Unnamed_2
Genes (17): CCT4, HSPA1B, TCP1, HSPA5, HSP90B1, HSPA9, HSP90AB1, CCT7, CCT2, HSPA14, CCT3, CCT5, HSPD1, HSPA1A, CCT6A, HSP90AA1, HSPA8

Column: pr5c00400_si_003.xlsx-comb_A549-Unnamed_3
Genes (63): TCP1, DHX29, EIF4A3, MSH2, RFC2, CHD1, XRCC5, HSPA1A, HSPA14, DDX39B, HSPA1B, MCM7, MCM4, DDX1, HSP90B1, MYO19, CCT7, MOV10, DDX18, CCT6A, MCM3, PSMC4, VCP, ABCB6, HSPA9, CCT4, DDX3X, DDX5, CCT3, MCM5, XRCC6, MCM2, DDX3Y, ABCC1, HSP90AA1, PSMC3, CCT5, DDX46, EIF4A1, HSPA5, NSF, DDX39A, PSMC6, HSPD1, HSPA8, MCM6, ATAD3A, RECQL, ATAD3B, EIF4A2, PSMC5, UPF1, ATP2A2, DHX36, ABCF2, CCT2, AFG3L2, DDX6, SNRNP200, HSP90AB1, G3BP1, DHX57, DHX9

Column: pr5c00400_si_003.xlsx-comb_A549-Unnamed_4
Genes (70): LRRC59, ESYT2, SLC3A2, NOP56, ENO1, PPFIBP1, EIF2A, SNX5, SND1, RTN4, PTPN11, EZR, ALDOA, LRRFIP1, EEF1G, UBAP2, HSPA1A, HSP90AB1, PUF60, YWHAZ, HDLBP, EIF3E, EEF2, PTPN1, SPTAN1, IST1, EIF2S3, TMPO, RPS26, DDX6, UBFD1, BSG, PFN1, PFKP, EMD, PKM, HCFC1, HNRNPK, GIGYF2, RAN, YWHAE, HSPA5, CC2D1A, HSPA8, RPL14, CORO1B, DDX3X, MYH9, PLEC, VAPA, FLNA, TRIM25, DHX29, EEF1D, ATXN2L, ZC3H15, RPL24, RPS2, CKAP5, ITGB1, FLNB, LASP1, ZC3HAV1, RPL7A, ERC1, LDHA, PCBP1, PRDX1, LARP1, RDX

Column: pr5c00400_si_003.xlsx-comb_A549-Unnamed_5
Genes (34): SF3A1, HNRNPA3, SYNCRIP, SRSF1, HNRNPR, PNN, TFIP11, HNRNPF, SNRPA1, EIF4A3, ALYREF, SF3B1, HNRNPM, HNRNPA2B1, SF3B3, SF3A3, HNRNPU, HNRNPH1, PPWD1, SF3B2, RBM8A, HNRNPA1, SF3A2, DDX5, SF3B6, PRPF19, HNRNPK, HNRNPC, PRPF6, SNRNP200, PRPF8, SRRM2, ZCCHC8, PABPC1

Column: pr5c00400_si_003.xlsx-comb_A549-Unnamed_6
Genes (12): HSP90AB1, HSPA1A, VCP, HMOX1, HDAC2, HSP90AA1, DHX36, YWHAE, TPR, PDCD6, HSPA1B, EIF2S1

Column: pr5c00400_si_003.xlsx-comb_A549-Unnamed_7
Genes (37): RBM4, YTHDF2, ATXN2L, KPNB1, PABPC1, TRIM25, G3BP1, EIF2S1, FXR2, DHX36, VCP, MBNL1, LARP1, STAU2, CIRBP, DDX1, PABPC4, DDX3X, EIF3B, STAU1, PABPC3, GIGYF2, FMR1, HNRNPK, MOV10, TARDBP, EIF4G1, CAPRIN1, UBAP2L, SSB, FXR1, IGF2BP2, IGF2BP1, DDX6, IGF2BP3, NUFIP2, PUM2

Column: pr5c00400_si_003.xlsx-comb_A549-Unnamed_8
Genes (62): RPL38, RPL17, RPL9, RPS24, RPS14, RPL19, RPLP1, RPS15, RPS21, RPL10, RPS3A, RPL27, RPL7, RPLP0, RPL4, ZC3H15, RPL12, RPS2, RPL22, RPS13, RPLP2, RPS4X, RPS28, RPL18A, RPS19, RPL18, RPS12, RPL23, RPL37A, RPS7, RPS5, RPS8, RPL13, DRG1, RPS6, RPS15A, RPS16, RPS20, RPL27A, RPL10A, RPS23, RPS27A, RPSA, UBA52, RPL22L1, RPL8, RPL7A, RPS18, RPS26, RPL30, RPS10, RPS3, FAU, RPL21, RPL24, RPL11, RPL3, RPL36, RPL14, RPL5, RPS9, RPS17

Column: pr5c00400_si_003.xlsx-comb_A549-Unnamed_9
Genes (411): VAPA, RPS17, EIF2S2, S100A4, GRWD1, RAB18, UBE2V1, RPN1, RPS19, EIF4A2, HNRNPH2, NUP153, USP14, SND1, EIF3K, FLII, RPL38, JAK1, PSMD2, TXLNA, TOP2B, RPLP1, PAPSS2, PTPN11, DCTN2, G3BP1, RBX1, CCT6A, AKR1C2, ARPC1B, COX4I1, CD44, SFPQ, RPL18, PSMD14, CTNNBL1, RAB10, CCT7, HDAC1, PDCD6, PPIB, NCBP1, WBP2, MTHFD1L, RPL27, HSPA5, HNRNPU, TUBB, EEF1D, HKDC1, CORO1B, DCTN4, EIF4A1, PTRH2, RPS24, TAX1BP3, EEF2, YWHAE, PMM2, NPM1, IGF2BP2, STAMBP, HSPA8, PFN1, DDX1, DECR1, STAU1, PSMC6, RPL9, PARP1, MVP, ECSIT, HSP90AB1, PRKRA, PGK1, KRT18, DNAJC2, PSMD4, AKR1C4, FXR2, PTCD3, EIF3M, DCUN1D1, RPS12, OAS3, VCP, RPS4Y1, CCT2, ACTG1, EIF3E, TRIM25, EIF3F, AGPS, EIF3B, PSMC5, LAMTOR5, DDX5, NLRX1, RPLP0, RPL36, EIF3L, PSMB1, HAGH, RPL14, ATXN2L, RPS28, DHX9, SDCBP, UBA52, RBM8A, PUM2, RAB29, HSPB1, MAP7, GPAA1, CNOT1, APOO, YWHAZ, RPS15A, ATP6V1F, RPS8, RPS16, PDLIM5, CKAP5, HSP90AA1, MYL12B, RPL19, IPO5, MAP1B, ARPC5, RPL8, RPL7A, ANXA1, IGF2BP1, LAMP1, NDUFA12, SYNCRIP, TKT, KHDRBS1, RBBP7, AKR1B10, VAMP8, EIF2S1, FAU, CCT5, EIF4G1, PSMB7, SLC2A1, EEF1G, PCBP1, RPS13, BLVRB, RPL21, SNX5, FARSA, RNH1, RPSA, RPL4, SLC35F6, ZNF598, GOSR1, VIM, XRCC6, RPL17, CSNK2A1, SLC25A20, MBNL1, NME2, GIGYF2, DDX3Y, RANBP2, NDUFAF1, RPS27A, MSN, UCHL5, RPS26, PRC1, GSTP1, RPL7, UBA1, PRDX1, PSMA7, NMT1, UBXN4, RPS6, PABPC4, PECR, KPNA3, DDX3X, PPFIBP1, RAB32, MTHFD1, NT5C3A, GPC1, SLC7A5, MCM7, SET, KPNB1, FLNA, SRPK1, PRKDC, GPI, PRMT1, CLTC, EIF3C, SHMT1, CPOX, UBE2I, RAB6A, ACOT13, RBM4, AIFM1, NSF, CYB5A, RPS2, ECH1, NUFIP2, XRCC5, RPL23, FAM120A, ALYREF, CSTB, PI4K2A, FXR1, LSG1, PABPC3, FMR1, SEC24A, LDHA, RPLP2, PSME3, EIF3A, RHOC, ALDH1A1, PTPN1, LRRFIP1, TCOF1, TUBB4B, RPS21, ESYT2, PLEC, NAA15, C1QBP, RAB14, EIF3D, EIF5A, RPL10, HSP90B1, DPYSL3, DNAJA3, RPL37A, EIF4B, RAN, HSPD1, ACTR2, HNRNPDL, IST1, NUP88, RHOA, RPS10, POR, RPL30, SURF4, YTHDF2, CD109, DCTN3, CSK, EIF5A2, CRMP1, GDI1, SQSTM1, SPTAN1, EHD2, RPS18, MYO19, NUP98, PPIA, DNAJC13, HDLBP, MSH6, PKM, ALDH3B1, UFL1, RPS7, UBB, RPL12, MYL12A, CCT3, HSPA1A, UBC, PSMC3, RPL27A, HSPA1B, TRIM27, SLC27A2, UGDH, FLNB, CALR, GDI2, TMEM214, HNRNPH1, CENPF, RPS3, HSPA14, RAB7A, NDUFV1, GOLGB1, CC2D1A, UPF1, NME1, PCBP2, DPYSL2, CLTCL1, TPT1, LARP1, EIF4G3, RPL22, VTA1, EIF3I, ACTN1, CAPNS1, SH3KBP1, HNRNPA1, ZC3HAV1, RPS9, HNRNPF, AGK, SRSF2, YBX3, PSMA8, ADRM1, FKBP1A, RPS15, PFKP, ABCB6, IGF2BP3, EMD, RPS20, CDC42, CSNK2A3, MOV10, KPNA2, AIMP2, EIF5B, DYNC1I2, RPS14, NUP133, RPL13, ZC3H15, ARHGAP5, NBAS, EZR, MAD1L1, HNRNPD, DRG1, TPI1, DHX36, CAPRIN1, AMFR, EIF4A3, PABPC1, RPS4X, TUBA4A, ALDOA, RPL3, NQO1, CCT4, USP10, TOMM40, PBXIP1, AKR1B1, EIF6, ARPC3, UCHL1, BUB3, EPB41L1, ACLY, DDX6, PSMC4, RPL24, MYH9, EIF3H, RPL10L, TCP1, RPS23, SSB, FARSB, GAPDH, ANXA2, AGFG1, HNRNPC, ENO1, AKR1C3, G6PD, RPL11, RAP1B, TXNRD1, AKR1C1, TXNL1, PALLD, HMOX1, PGD, RPL5, RPS5, EIF2S3, RPL18A, OSBPL8, RPL10A, RPS3A, RTCB, EEF1A1

Column: pr5c00400_si_003.xlsx-comb_A549-Unnamed_10
Genes (32): RPL11, RPL10A, RPL12, RPL27A, RPL22, RPL10L, RPL21, RPL17, RPL13, RPL9, RPL37A, RPL14, RPL30, RPL24, RPL18, UBA52, RPLP1, RPLP2, RPL4, RPL7A, RPL3, RPL8, RPL7, RPL27, RPL18A, RPL36, RPL23, RPLP0, RPL10, RPL19, RPL38, RPL5

Column: pr5c00400_si_003.xlsx-comb_A549-Unnamed_11
Genes (58): RPS15A, RPLP1, RPL10A, FAU, RPSA, RPL22, RPL11, RPL21, RPL37A, RPS24, RPL17, RPS27A, RPL23, RPS5, RPL36, RPL18, RPS6, RPL10, RPL13, RPS3, RPL5, RPL9, RPL12, RPS2, RPL24, RPS16, RPLP0, RPS18, RPS12, RPS4X, RPS23, RPS17, RPS3A, RPL27, RPL4, RPL7A, RPL27A, RPL19, EEF1A1, RPL18A, RPS13, RPS15, RPL8, RPS10, RPS19, RPS8, RPS9, RPL3, RPS14, RPS21, RPS7, UBA52, RPL30, RPL14, RPL7, RPL38, ZNF598, RPS20

Column: pr5c00400_si_003.xlsx-comb_A549-Unnamed_12
Genes (32): RPS13, RPS20, RPS2, RPS7, UBA52, RPS17, RPS15, RPS21, RPS15A, RPS27A, RPS9, RPS4X, RPS6, RPS8, RPS14, RPS19, RPS3A, RPS12, RPS26, RPS16, RPS10, RPS3, RPS28, FAU, RPS4Y1, RPS23, RPS5, DHX29, RPS18, RPS24, EIF2A, RPSA

Column: pr5c00400_si_003.xlsx-comb_A549-Unnamed_13
Genes (23): ILF3, DHX36, LRRFIP1, TUBB4B, STAU1, HNRNPU, CLTC, DHX9, MBNL1, VIM, ACTN1, MSN, APTX, HSP90AB1, EIF4A1, HSPD1, SLC3A2, PRKRA, OAS3, ILF2, DDX1, MTDH, STAU2

Column: pr5c00400_si_003.xlsx-comb_A549-Unnamed_14
Genes (101): UBA52, RHOC, SSR1, MPDU1, NOMO1, RPN2, CDS2, ESYT2, ERGIC3, GALNT2, RRBP1, RTCB, CLPTM1L, CDC42, TMEM214, RPN1, SGPL1, FADS2, GALNT1, ERGIC1, HMOX1, KPNA2, TKT, APOO, ACSL3, CD59, CYB5A, ASPH, STIM1, RPS27A, SCARB2, OSBPL8, TMED10, ABCB6, VAPA, GNAI3, SRPRB, RAB18, EIF5AL1, UFL1, ABHD12, UBC, ERGIC2, RTN4, UBB, AGPAT5, SLC27A2, UCHL1, VCP, ATP2A2, NCLN, GPAA1, LRRC59, UBXN4, BET1, FADS1, HSPA5, ATP6AP2, ARL6IP5, TOR1AIP2, LMAN1, PDIA5, BNIP1, POR, RHOA, MOGS, DHCR24, SEL1L, MTDH, MGST3, CCDC47, SURF4, SCD, HSP90B1, SDCBP, CALR, NBAS, TRIM59, NOMO3, BSG, EIF5A2, PDCD6, SSR3, AMFR, CKAP4, EIF5A, ESYT1, ATP6AP1, NOMO2, SACM1L, TAPBP, CANX, EPHX1, RAB6A, HMOX2, SPTLC1, SEC24A, LMAN2, LPCAT4, HACL2, RAB10

Column: pr5c00400_si_003.xlsx-comb_A549-Unnamed_15
Genes (13): EIF3M, EIF3B, EIF3E, EIF3A, EIF3L, DHX29, EIF3C, EIF3CL, EIF3D, EIF3H, EIF3I, EIF3K, EIF3F

Column: pr5c00400_si_003.xlsx-comb_A549-Unnamed_16
Genes (13): EIF3I, EIF3CL, EIF3C, EIF3K, EIF3L, EIF2S1, EIF3A, EIF3M, EIF3F, EIF3H, EIF3E, EIF3B, EIF3D

Column: pr5c00400_si_003.xlsx-comb_A549-Unnamed_17
Genes (12): EIF3H, EIF3E, EIF3B, EIF3CL, EIF3K, EIF3D, EIF3I, EIF3F, EIF3L, EIF3A, EIF3C, EIF3M

Column: pr5c00400_si_003.xlsx-comb_A549-Unnamed_18
Genes (7): EIF3A, EIF3F, EIF3H, EIF3D, EIF3B, EIF3M, EIF3I

Column: pr5c00400_si_003.xlsx-comb_A549-Unnamed_19
Genes (256): RPL37A, ALDOA, RPLP0, LMAN2, SLC25A1, G6PD, LDHA, CDC42, RAB7A, HSP90AA1, PPIB, ACTR2, MSN, KPNB1, PGK1, RPS16, SHMT1, GCNT3, SAMM50, SLC27A2, RPS3, CALR, RPS15A, HSP90B1, RPS18, PLEC, ALYREF, CCT2, VDAC3, RPS2, HSPB1, CC2D1A, EIF4A1, PDCD6, MYL12B, LGALS1, RPS3A, RPL27, GAPDH, PFN1, VIM, RAP1B, TUBB4B, STAMBP, HNRNPK, RPL5, RPL14, LAMP1, UBA1, FLNB, EIF6, SPTAN1, VAMP8, RPL24, SCAMP2, RPS26, CCT7, TPT1, UBE2V1, RHOA, NME1, NSUN2, PDIA3, RPS8, ANXA4, KRT18, STAU1, RPSA, USP14, RAB5C, CHCHD3, ACTN1, DPYSL2, EEF2, ITGB5, IST1, HSPA8, RPS28, PSMC6, DNAJC13, DHX36, EIF2S3, HNRNPA2B1, MVP, NPC1, ARPC1B, PSMA7, PKM, ARPC5, PABPC3, YWHAZ, CSTB, PCNA, DDX3X, RDX, GALNT7, RPLP2, GSTP1, ABCB6, ATP6AP1, GDI2, ENO1, SLC2A1, RPL11, TUBB, S100A4, SQSTM1, PRDX1, PCBP2, ANXA2, PABPC1, VTA1, CORO1B, RPL23, RPL22, HSPA1A, ADAM10, CKAP4, SLC35F6, COL18A1, RPS19, RPS5, LMAN1, AKR1B1, RAB29, PTBP1, RPS20, GLG1, CCT5, EEF1A1, RPS9, HNRNPA1, EIF3E, RPL10A, EHD2, UBA52, CSK, FAM3C, EZR, TXNRD1, HSPD1, ACTG1, ANXA1, CS, ACTN4, CCT4, RAB10, YWHAE, DDX5, ARPC5L, TAX1BP3, PSMD2, PSMA8, VCP, ATP6AP2, ECH1, EEF1G, PSMB1, MTHFD1, FLNA, AKR1C1, CAPNS1, MYOF, HSPA9, RPS27A, GNAI3, EIF2S1, MDH2, HSP90AB1, CCT3, MOGS, CANX, HNRNPM, LAMC1, ABCC1, RPS14, BSG, TKT, BLVRB, ITGB1, SNAP23, PFKP, ACLY, HNRNPC, RNH1, CD44, GPC1, CLTCL1, UBC, HSPA1B, EIF3I, CLTC, SCARB2, SLC3A2, RAB14, PROCR, RPL3, EIF3H, PA2G4, CCT6A, RPL12, AKR1C3, MLPH, RHOC, TPI1, NME2, NUCLEOLIN, PCBP1, GNAI1, RPL30, TM9SF2, SCAMP3, CSRP1, MYH9, CD59, TUBB3, RAB6A, PPIA, PSMC5, EIF3B, SDCBP, IGF2R, RPS4X, HSPA5, MYL12A, RPS13, ATP6V1F, SND1, SLC7A5, SLC12A2, GOT2, VDAC1, RAN, STOM, LAMTOR1, UGDH, ARPC3, HLA-B, ALDH3B1, DCTN2, SLC25A3, TUBA4A, SLC1A5, TCP1, PLXNB2, HLA-C, PGD, RPL4, VAT1, HNRNPL, AKR1C4, UBB, GPI, SRSF7, LGALS3BP, ALDH1A1

Column: pr5c00400_si_003.xlsx-comb_A549-Unnamed_20
Genes (58): QSOX2, IRF2BPL, CSTB, CD109, APOO, TPT1, RDX, ACTG1, AGR2, EZR, UBA52, PROCR, LGALS1, LGALS3BP, ACTN1, RPS27A, LMAN2, OAS3, ANXA1, CNOT1, LAMC1, ACTN4, HLA-C, TPI1, HSPB1, CALR, ANXA2, S100A4, EIF2A, DPYSL3, AKR1B1, FAU, CD59, HSPA8, ALDOA, MRPL18, SDCBP, UBB, GPC1, ENO1, HMOX1, EEF1A1, PDIA3, PRDX1, HSPD1, HLA-B, GOLM1, UBC, PPIA, STOM, YWHAZ, COL18A1, FAM3C, GSTP1, MOV10, HSPA1A, MSN, PGK1

Column: pr5c00400_si_003.xlsx-comb_A549-Unnamed_21
Genes (100): RPS16, PLEC, SNAP23, RPS3, ACTN4, RPS17, MYH9, CALR, ITGB5, RPS2, BSG, RPS18, LASP1, RPL8, NPM1, HSPA1A, ADAM10, PROCR, ARPC5L, RPL27, RPL3, DCTN4, FLII, RPS7, RPL7A, ITGB1, ARPC1B, CLTC, RPL5, VIM, HSPA9, RAB10, ANXA1, RPS9, PDIA3, IGF2R, ACTR2, RPS3A, RPS8, RPS10, GDI2, YWHAZ, SDCBP, ACTG1, RPL9, CORO1C, SCARB2, MISP, RPL19, PPFIBP1, RPS13, JAK1, RPS14, RPL22, RPL10A, G3BP1, HSPA5, PABPC1, PALLD, FLNA, PPIA, RHOA, RPS19, PPIB, PFN1, HSPA8, ARPC5, RPL4, RPL30, HNRNPK, HSPB1, CSRP1, RPLP0, CD59, HSPA1B, RPS4X, RPLP2, EZR, RPL37A, RDX, RPS5, RPL38, RPS15, YWHAE, ACTN1, RPL12, RPL23, CORO1B, NME2, ARPC3, SH3KBP1, RPL18, CD44, RPLP1, CDC42, PCBP2, RPL7, HSP90B1, MSN, FLNB

Column: pr5c00400_si_003.xlsx-comb_A549-Unnamed_22
Genes (13): EIF3CL, EIF3M, EIF3H, EIF3I, EIF3D, EIF3K, EIF3E, EIF3L, EIF3C, EIF3B, EIF3F, EIF2S2, EIF3A

Column: pr5c00400_si_003.xlsx-comb_A549-Unnamed_23
Genes (30): SDCBP, RAN, PDIA3, TMED10, SLC3A2, PRDX1, SLC1A5, PPIB, CANX, HSPA8, BSG, NAP1L1, HSP90AB1, ANXA2, SND1, YWHAZ, RAB5C, RPN1, RAB32, LAMP1, STOM, HSP90B1, ITGB1, SLC2A1, CLTC, HSP90AA1, HSPA5, YWHAE, RAB29, CCT4

Column: pr5c00400_si_003.xlsx-comb_A549-Unnamed_24
Genes (335): DCTN2, ADAM10, RPSA, PSMC3, RPS3, RPL21, CMAS, RPS18, MCM7, CKAP4, PI4K2A, DDX1, RPS13, NNT, ACLY, GDE1, AMFR, AGPS, HSP90B1, POR, DNAJC13, RPL27A, ATP2A2, SLC12A2, DDX6, CAPRIN1, PRPF8, RPS17, HSPD1, DDX18, GALNT1, AIMP2, HNRNPK, RPS16, GPAA1, LMAN1, RPS5, RAB6A, ATXN2L, EIF4A1, ABCF2, CNOT1, MDH2, RPS27A, PNN, EIF3L, C1QBP, PGK1, ARL6IP5, PRPF6, MATR3, RPS10, RPS12, IMMT, ATP6V1F, TM9SF1, FNDC3B, MTHFD1L, ATP6AP1, CCDC47, CDC42, EIF3E, CPOX, FLNB, SAMM50, EZR, FARSB, SCAMP2, RECQL, TM9SF4, DRG1, EIF2S1, FKBP1A, EIF3H, SLC25A24, SCD, VDAC3, PBXIP1, SCAMP1, PDLIM5, NPC1, ILF2, TMED10, NAA15, STOM, TOMM40, HNRNPA1, STAU1, RPL14, NPM1, CYB5B, CALR, M6PR, DPYSL2, PFN1, VAT1, GAPDH, RPL13, NUP153, EIF3K, DHX9, SLC25A4, CPSF6, CLTC, FADS1, NCOR2, FXR1, MYH9, LRPPRC, TOMM22, RPL10L, SLC2A1, PSMC6, CDS2, HNRNPL, RPLP0, EHD2, RPS15, PTBP1, HNRNPF, RPL10A, EIF3F, ERGIC1, SPINT2, LRRC59, RPL10, FAM120A, NCLN, HLA-C, MCM4, RAN, RPL9, FMR1, GALNT2, RPS7, RPLP2, ACTR2, FARSA, LDHA, LDLR, NUFIP2, LSG1, LAMP1, RPL12, GNAI3, RPS20, PFKP, PRAF2, HCFC1, XRCC5, SLC35F6, TAPBP, RPS8, PGRMC2, TXLNA, RPL36, PRKDC, RPS24, ERGIC2, ZFPL1, PA2G4, ERGIC3, CLPTM1L, ANXA2, SLC7A5, ITGB1, RPN2, RPL27, UFL1, GPI, COX4I1, SLC25A12, VDAC2, KHDRBS1, HNRNPU, HACL2, HSPA14, NUCLEOLIN, RPS6, ACSL3, GALNT7, HMOX1, PGRMC1, NAP1L1, GDI2, PCBP2, RPL30, OSBPL8, CYC1, GOLIM4, RPL4, MOGS, ESYT1, CKAP5, BET1, RPS9, KPNB1, DDX3Y, RPS26, RPL8, SLC25A3, YWHAE, BSG, DNAJC19, RPS4X, SNRNP200, OAS3, EMD, SSR1, LPCAT4, RANBP2, PRKRA, PSME3, GOSR1, SPTAN1, PSMC5, TM9SF2, XRCC6, CD59, DCAKD, PTRH2, KPNA2, GLG1, SYNCRIP, IPO5, PPIA, RPL5, HNRNPC, MTCH2, VDAC1, GIGYF2, SRPRB, RPL11, FXR2, MTHFD1, OCIAD1, RPL7, SLC25A5, PSMD2, SDCBP, TOR1AIP2, HNRNPH1, HSPA8, RPS2, DHCR24, SLC25A6, DDX5, PRPF19, HMOX2, BCL2L13, ILF3, PPIB, SLC1A5, MPDU1, HSP90AB1, TM9SF3, NUP133, MCM5, IGF2R, NOP56, ENO1, RPL23, CANX, FLNA, VAMP8, ESYT2, EIF4G1, DDX39A, HNRNPH2, EEF2, RPL19, EEF1A1, RAP1B, CNTNAP1, HNRNPM, HNRNPA2B1, ALDOA, CAPNS1, GOLGB1, RPS23, GTF2I, RPS14, ATP6AP2, FADS2, ABCC1, SLC3A2, PCBP1, HSPA5, COMTD1, NOMO1, EIF4A3, MCM3, LGALS3BP, NME1, ALYREF, GCNT3, ECH1, API5, NBAS, EIF3A, RPL18A, SND1, CTNNBL1, PABPC1, CYB5A, G6PD, LARP1, RPS19, ABHD12, RPS4Y1, EEF1G, STAU2, PSMC4, HSP90AA1, MSH2, RPN1, RPL7A, EIF5A, ACTG1, DDX46, CC2D1A, MGST3, RPL18, EIF3D, MT-CO2, SCARB2, RAB32, RRBP1, RPL24, HLA-B, CLTCL1, PARP1, RPS15A, ARPC3, MVP
